Paper: PMC11533048
Source: Rummagene, which extracts columns of genes from supplementary tables. Genes are given as human symbols even where the study used another organism, and not in the table's order.

Column: SC-015-D4SC05297H-s001.pdf-0-Space_group_symmetry
Genes (12): C12orf57 C2 C3 C4A C5 C6 C7 C9 FUT1 H1-0 HMX1 HSPB8
